Paper: PMC10682011
Gene lists read by software from the paper's tables and supplementary files (Rummagene). Names were converted to human gene symbols, whatever the organism studied; row order is not kept.

Column: 41598_2023_Article_47590.nxml--Identifier
Caption: the results from twelve of the eighteen horses in the experimental group, and Table **2**  Summarized results of the control groupNormalized area1C1C2C3C4C5C6C7C8C9C10avgstdev
Genes (8): C12orf57, C2, C3, C4A, C5, C6, C7, C9
